Source: Rummagene, which extracts columns of genes from supplementary tables. Genes are given as human symbols even where the study used another organism, and not in the table's order.

Genes (965): SVEP1 EOGT ANXA7 WDR77 THEM4 PSMB4 PAFAH1B2 PLEKHH2 SLC4A7 TIMM13 ATP2A2 COL18A1 RPS10 KRT6B CKAP4 GCLM ACTBL2 TRAM2 MICALL2 ZNF630 HNRNPD COL6A2 STT3A EXOSC9 LLPH ECHS1 VCAN GRIP1 MFF RBM8A MECP2 CRKL S100A4 TTN MYO15B CNBP TIMP3 MCCC1 PPA2 PNKD TAPBPL NUCLEOLIN EMILIN1 ATIC YIPF4 EFCAB5 ADCY5 HSD17B8 CSTB CALU MRPS21 SERPIND1 KRT10 YARS2 HOXD9 HMGB2 TMEM179B SERPING1 LOXL2 SRSF7 APOD LTF TMED4 OXCT1 NID1 PI16 ISOC2 EDIL3 AKR1A1 MACROH2A1 ATP5IF1 EHBP1L1 SYT11 PDCD5 EEF1A1 GFAP GCSH TSPAN14 TRPV4 SUSD2 SRSF4 GSTP1 PLPBP SOAT1 GALNT15 HAS2 DKK1 DUT RRP1 NPEPL1 CLDN11 LSM2 FHL3 OTUD7B F10 GLO1 CD44 C1orf122 SRSF10 SEC61A2 APOM COL1A2 RPS20 LRRFIP2 RFC4 VWF RPL13 PLAUR SLC27A3 TENM3 NCOA4 TREX1 SAYSD1 SQSTM1 PDE7B LARS2 MCM4 MGP FAM20C MDH1 RPS29 NT5C ACTR3 NR3C1 MOSPD2 PLG DARS2 UBXN7 SEC62 LEPROT ATP6AP1 F13B KRT8 SLC29A1 SQOR NPC2 TOR1AIP2 CNN1 HSD17B10 APOB TJAP1 HMGA1 PHF14 GORAB PLXNB1 FARSA BRD9 MOXD1 HNRNPR AHCY BST1 CRELD1 HSPB7 H2BC26 BMP1 MFAP4 COL12A1 COL6A1 ORMDL2 UBE4B CNOT8 CBX8 KRT1 RANBP3 MME CEBPZOS RPL35 AKT2 UTP20 ELFN1 SLC16A3 RPS17 SPTAN1 GTF2F1 EHD3 EIF3I NSA2 RGN SNRPD1 EHD2 TMED9 LMAN1 SMC5 VTI1A ACADS IFI27 HTRA1 PRNP FOXE3 KIAA2013 PCNA NES TIMM10B SUGP1 SERPINB3 RPL37 RPLP1 GOLGA2 MX1 SUMO2 ENO2 RDH10 THADA RPS16 GGT7 FGB DLG5 PDLIM5 NKRF CHURC1-FNTB HDAC7 DHCR24 RAB33B SERPINE2 ACTA2 U2AF1 RPL23A CLIC4 YTHDC1 TMEM38B COX7A1 THBS4 GPC1 FYTTD1 RIOX1 GTPBP10 H2AX TRIP13 PLA2G7 UPRT TRIP4 AGPAT4 GAK BRCC3 LTBP2 CEP162 CEP131 DCXR KATNAL1 GRAMD2B HSPB1 AKR1C2 ARFIP2 RAB1B MRTO4 MCEE DBX2 ARFGAP2 EIPR1 RASSF1 TOMM7 YIF1B AK3 PLIN3 CRLF1 FGF2 NIT2 DCAKD MAGED1 EVA1A ACO1 CCDC138 PFKP SEC23B DIPK1A VEPH1 ALDH2 SLC75A1 CDK2 RPS21 NACA CYCS RYR3 DDI2 RPL27A WDR20 HLA-DQB1 SLIT3 H1-0 RPL22L1 RRM2B UTP4 TOP2A SRSF9 RPS23 LAMP2 ABCB8 OLFML3 REEP5 RNF114 VARS2 SAE1 RPL21 TSPAN3 PTX3 SUCLG1 DEK ADGRA2 MT-ATP6 CFAP251 EBP LSM5 PGM1 MVP SPR SNX25 TIMM8A KRT19 EMC1 PLPP1 EMP2 HMGN2 AKAP9 SPG21 ICMT STON2 NUFIP2 CALD1 SLC7A6 SORCS2 TMEM263 INTS5 UGCG HMGN1 AP5Z1 PLEC LTBP4 SRI GLG1 HINT2 PPP2R5C UBXN6 GP1BB S100A6 PODXL VCL PTK7 RABAC1 TEP1 CPNE1 PRSS37 KIAA1549L RSPRY1 DOT1L HIBCH SUCLG2 PPOX SEC11A LAMB1 H4C1 CSTA NEFM FLNA CDC40 H1-2 RPL24 MRPS31 RPA3 MRPL43 C19orf25 SHARPIN FZD7 TPM4 FEM1A LMCD1 DTX2 SLC35A2 KHDRBS1 AP1B1 LOXL4 FADS3 COL4A5 MYL6 SWAP70 LPCAT4 GLYR1 CCDC175 CD2AP FMNL3 MT-CYB ACSS2 MYH7 PTBP3 ZNF18 NUCKS1 ACOT1 TF GAPDHS ZHX2 SEC11C EIF3K UNC5B H1-5 TNXB ADAMTS13 RPS12 POTEJ SLC46A1 ZNF512 GAS6 PKD2 DDT VN1R5 TPM1 TMEM147 CTAGE1 CYB561A3 AOX1 HSPA8 PPP1R21 S100A7 ARFGEF1 ANXA4 ZNF83 IL13RA2 MAP1LC3B2 USP17L15 GPX8 GUK1 ITGB3 TPD52L1 AP1S1 TRMT112 SLC7A1 PLVAP ITGA2 SELENOM EPPK1 DTD1 BCAP31 HRAS OR1M1 ARID2 VPS37B CTSK KHSRP VPS13A LTBP1 PARS2 RAB23 TOR1B H2BC13 TMUB2 IGHMBP2 HSDL2 ITIH4 RPL36A ASCC1 TNC ALCAM SMARCAL1 PLAC9 SDC1 HSPE1 HSD11B1 EML5 RHOA EPHB4 TGFB1 FTO PRR30 AKR1C3 MICOS10 TMEM187 CLCN6 LMNA EIF4A2 SYNM LOXL1 MAOA TRPC6 CDH2 NLRP1 RRM1 PRXL2B EIF3G FAM50A KIF2B MYH9 ARLN ATP13A2 HACD2 SAA1 SEC63 CNGB1 CTSA GSTM2 SLC30A5 CEBPD TSLIG2 UBE2L6 ITGB1 GNG5 SYNGR1 TFPI2 AIDA ITPRIP CNN3 ZMYND8 VPS11 HSPE1-MOB4 DNAH5 SERPINC1 CORO1B S100A11 MYO1B COL4A2 FAM162A SLC12A6 MLEC KRT16 CPB2 COL3A1 NME1-NME2 CD63 RPL39 ANXA5 TMEM161A THOC6 COL6A3 RPRD1A SERPINF2 LRP10 TLCD1 CAMK1D PRXL2A CRABP2 SH3BGRL AFG2A TK2 ITGA11 STK38 ARMH3 TSR1 EMC3 FDPS EMD BORCS6 CD36 FKBP5 CCDC51 STX3 TMX4 MRPL12 TGOLN2 NUP188 TPM2 CRISPLD2 TBC1D10B CERCAM SCARF2 APRT ESF1 EPDR1 CRIP2 FBXL18 NID2 EDNRB MRPL18 OAS2 SEMA7A CEMIP ADA KRT7 H1-3 UPF2 SYNRG VLDLR SFT2D2 PTPRF SRSF1 UTY SDCBP CENPA KRT14 BAIAP2L1 GPX1 GLRX TMEM259 ATP5MC3 TTYH3 XPR1 RHOC CD82 NEB GNPDA1 USP47 TMED7 FNBP4 DCAF13 C1R BANF1 COA6 THBS1 PHF8 RBMS3 SUN1 ZGRF1 LRP1 TUBA4A H3-7 CSNK2A2 PITHD1 BOK ANO10 NDUFC1 EDF1 MCM7 ACTG1 NIPBL SLC3A2 TPT1 FAU COL8A1 DAD1 CSRP2 RIDA KRT5 FAS FKBP1A LUM CLIP2 POTEF CARS2 IFI30 APOL2 FBLN5 AOC3 KTN1 BRIX1 ERAL1 TFIP11 BLTP2 NLE1 DAB2 TIMM10 CYBC1 NME4 RPS28 LOC100653049 ADH1B EIF3D CD9 SNRPA1 CST3 AFP GPATCH8 APOC3 HLA-F EEF1G KRT85 LCTL SRP19 TMSB4X DTX3L ARHGEF2 SLC35A5 RBPJ TAGLN2 ARHGAP4 H3C4 C8orf82 MPRIP MRC2 DPT GOLT1B ADAM12 ZNHIT6 RALGPS2 EEF2 ZC3H15 TENM2 MYOF GLOD4 IKBKB RPS27L FLG2 SHBG SLC8A1 ITIH2 BPNT2 ARMC6 COL5A1 FTL NUP153 CHRAC1 ELP4 RPS26 OMA1 WRNIP1 RPS15 VPS50 H1-10 TUBB1 DCN C17orf78 FGG RUNX1 CFAP100 TMSB10 SUPT6H COA5 MDN1 MBOAT7 POTEM CCND1 GC MTAP MBOAT2 PET100 CBR3 ATL3 DBI PLA2R1 MMGT1 FDX1 ARHGEF11 RIGI MRPS28 MTIF3 MOB1B TMT1A CDR2L AP2S1 CANX NUMBL SIRPB1 TSEN34 MNX1 ASAP1 NOD1 UFM1 CPPED1 KRT81 SLC34A3 NRK ATP2B4 EDC4 CPM GYPC IFIT2 RAD18 SLC26A2 SEC61B ARPIN-AP3S2 CALHM5 TMEM62 PEF1 FLNC VKORC1 PDLIM1 GLUL MT1G SPCS1 ANGPTL4 C3 ARSB HEG1 SOD2 VAPA DYNLT1 CENPF DTNBP1 TXNIP SH2D1A PTGIS TMCC1 MARCKS CADM3 ULBP2 CD163 EMP3 DPP3 SLC7A5 NAT14 MRPS16 ACSS1 MFAP2 IFIT3 IGF2R ANKH LMOD1 TIMM8B TELO2 REPS1 BCAP29 PPL ANKRD31 HSPA2 SRSF3 ATP5F1E BTF3 GGT5 CTDSPL2 HSBP1 CCDC93 TOR2A RELN C6orf163 XIRP1 WDR1 CHSY1 FOXO1 NNMT RPS25 KRT2 BTF3L4 TCEAL5 MCMBP MCM6 SNX30 ABLIM3 SRGAP2 ZC3H11A RPSA UBE2E3 EIF2B2 H2AZ1 KRT77 ATP5ME SLC35A4 OSMR TCEANC2 CASP14 ANP32B RPS7 CMPK1 MRS2 TRIM22 ZFC3H1 FMOD TMBIM6 HLA-A DHRS3 DEGS1 HAGH NELFCD PPIF RPL38 RPL29 SMIM20 PHF6 KBTBD8 NAP1L1 SLC16A2 PCOLCE GORASP1 TMEM97 FAM241A RPS27A NCEH1 ATP6V0C CLASP1 SARS2 SLFN11 FKBP9 ACTN1 GSDME USP48 LRRN4CL APOE GMPR2 PPA1 MYH10 COL11A1 GNPNAT1 COX17 C5 NACC1 ARMC8 PALLD FN1 GPC6 SSBP1 LCA5L PTGES3 MX2 CNN2 TIMM21 ECM1 COL2A1 ZBTB7A ANXA11 EIF3M VAMP5 PLIN2 RPN1 PRKCA FTH1 C1orf116 JAM2 LACTB2 EIF3F ZDHHC17 B3GNT2 BDH1 ATP5MK RAB32 BICC1 PARP12 MICAL2 PGAM2 PIK3R4 IGFBP3 CASP8 TST TMED1 NT5E LAPTM4A CTNNA1 WNK1 PEBP1 RALA SDC2 GUF1 ATP5F1C EIF3E TAF7 GPM6B FGF1 ATP6V1E1 S1PR2 ALG10 SFXN4 RUNX2 HS1BP3 BRK1 RAB6A HP1BP3 MVD SPP2 MAN1A1 PBXIP1 IFIT1 SLIRP PHIP ANXA1 HMGB1 RAB10 ITIH3 COMMD4 PDGFRB TMEM47 H2AC21 LPP TJP2 TENT5A P4HA1 SCAF11 P4HA2 CTSF ERCC4 FBN1 SRPX HSPA5 THG1L LHFPL6 MAPK8 SRRT CDKN2C SLC1A5 PFDN2 SYNE1 SAMHD1 PID1
Column: mmc2.xlsx-heatmap_top1000_1-Name

Paper: PMC10828594
